Source: Rummagene, which extracts columns of genes from supplementary tables. Genes are given as human symbols even where the study used another organism, and not in the table's order.

Genes (14): ADAMTS9, BCL11A, CDKAL1, DCD, HHEX, IGF2BP2, INS, JAZF1, KCNJ11, NOTCH2, SLC30A8, TCF7L2, THADA, VEGFA
Column: ejhg201127a.nxml--Locus
Caption: (Predictors) Another example is provision of the information in tabular form (See **Table 3**)  Example table: description of genetic variants used in the analysesNOTCH2BCL11ATHADAIGF2BP2PPARgADAMTS9CDKAL1VEGFAJAZF1SLC30A8CDKNA/2BHHEXCDC123,CAMK1DTCF7L2KCNJ11INSDCDTSPAN8, LGR5

Paper: PMC3083630
